Paper: PMC12447739
Source: Rummagene, which extracts columns of genes from supplementary tables. Genes are given as human symbols even where the study used another organism, and not in the table's order.

Column: bb-2025-11791.nxml-Table_1-Gene
Genes (17): CASP4, CD163, CD276, CD40, CD44, CMTM6, FKBP5, GAPDH, HOXD13, HPRT1, ITGAM, PVR, RAB42, TMEM205, TNFRSF14, TNFSF14, TSTD1
